Paper: PMC9858507
Gene lists read by software from the paper's tables and supplementary files (Rummagene). Names were converted to human gene symbols, whatever the organism studied; row order is not kept.

Column: entropy-25-00178.nxml--No; entropy-25-00178.nxml--Function
Caption: and computation time. The experimental results are provided in Table 3, Table 4 and **Table 5**  Computation time(s) statistical results of the algorithms based on 14 benchmark functionsF1F2F3F4F5F6F7F8F9F10F11F12F13F14
Genes (10): ATP5PF F10 F11 F12 F2 F3 F5 F7 F8 F9
